Paper: PMC7927269
Source: Rummagene, which extracts columns of genes from supplementary tables. Genes are given as human symbols even where the study used another organism, and not in the table's order.

Column: 13287_2021_Article_2177.nxml--Gene
Caption: The eight selected genes of interest are also displayed in Table **1**  Expression changes in genes of interest in CD271+ AD-MSCs. Expression changes are presented as fold change in the CD271+ population compared to the CD271− population, by RNA sequencing analysisANGPT1ANGPT2VEGFAHGFIL10RAIL1BTNFWNT2
Genes (8): ANGPT1, ANGPT2, HGF, IL10RA, IL1B, TNF, VEGFA, WNT2
